Paper: PMC12533255
Source: Rummagene, which extracts columns of genes from supplementary tables. Genes are given as human symbols even where the study used another organism, and not in the table's order.

Column: 41598_2025_20152_MOESM1_ESM.xlsx-supplementary_table_1-Unnamed_2
Genes (1699): A2ML1, AADAT, ABCA3, ABCA6, ABCA8, ABHD3, ABI3BP, ABLIM3, ABTB2, ACAD8, ACE, ACKR1, ACKR3, ACKR4, ACSL1, ACSL4, ACSM3, ACTA1, ACTN3, ACVR2A, ACVR2B, ADA, ADAM19, ADAMTS12, ADAMTS15, ADAMTS16, ADAMTS17, ADAMTS3, ADAMTS4, ADAMTS8, ADAMTS9, ADAMTSL2, ADAMTSL3, ADAP2, ADGRL3, ADORA1, ADORA2A, ADORA2B, ADRA1B, ADRA2A, ADRB3, AFF2, AFF3, AGPAT4, AGTR1, AHR, AHRR, AIM2, AJUBA, AK2, AKAP12, AKAP5, AKAP6, ALDH1A1, ALDH1A2, ALDH5A1, ALDOC, ALOX15, ALOXE3, ALPK1, ALPL, AMDHD1, AMOT, AMPD3, AMPH, ANGPTL1, ANGPTL2, ANGPTL4, ANK3, ANKFN1, ANKH, ANKLE1, ANKRD1, ANKRD33B, ANKRD34B, ANKRD37, ANKRD45, ANKRD55, ANLN, ANO4, ANOS1, ANXA3, AP1AR, APCDD1, APLN, APOA1, APOL6, APOLD1, AR, ARAP2, ARHGAP19, ARHGAP36, ARHGAP45, ARHGEF16, ARHGEF28, ARHGEF39, ARMH1, ARRB1, ARRDC4, ARSF, ARSG, ARSJ, ARVCF, ASAP2, ASCL4, ASF1B, ASIP, ASPHD1, ASPM, ASPN, ASS1, ATAD2, ATG9B, ATL1, ATOH8, ATP10A, ATP12A, ATP2A3, ATP6V0D2, ATP8B1, ATRNL1, AURKA, AURKB, AXIN2, AZIN2, B2M, B3GALT5, B4GALT6, BACH2, BAMBI, BANP, BARD1, BATF2, BATF3, BAZ2B, BCL11A, BCL2, BCL3, BCL7A, BCO2, BCR, BDNF, BEND7, BEX4, BHLHE40, BHLHE41, BICDL2, BIRC5, BLK, BMAL2, BNIP3, BRCA1, BRCA2, BRIP1, BST2, BTBD8, BTC, BTG2, BTN1A1, BUB1, BUB1B, C17orf113, C1QL1, C1QTNF12, C1QTNF7, C1R, C1S, C2, C3, C5AR1, C9orf50, CA12, CA3, CA4, CA8, CA9, CABLES1, CABP1, CACNA1D, CACNA1G, CACNA2D3, CACNB2, CADM1, CADM3, CADPS, CALCRL, CAMK1D, CAMK2A, CAPN6, CARD10, CARD11, CASP1, CASQ1, CASTOR2, CASZ1, CATSPERD, CBLN2, CBX8, CCDC159, CCDC170, CCDC171, CCDC3, CCDC68, CCDC73, CCDC88C, CCDC92, CCDC9B, CCL26, CCL8, CCN3, CCNA2, CCNB1, CCNB2, CCNB3, CCNE1, CCNE2, CCNF, CCSER1, CD163L1, CD274, CD28, CD40, CD47, CD7, CD74, CD81, CD83, CDC20, CDC25B, CDC25C, CDC42EP3, CDC45, CDC6, CDC7, CDCA2, CDCA3, CDCA4, CDCA5, CDCA7, CDCA8, CDH11, CDH13, CDH26, CDH3, CDHR3, CDK1, CDK19, CDKN1C, CDKN3, CDO1, CDT1, CELF3, CELSR1, CELSR2, CEMIP, CENPA, CENPF, CENPH, CENPI, CENPL, CENPN, CENPO, CENPQ, CENPT, CENPU, CENPW, CEP55, CEP78, CER1, CERCAM, CERKL, CFAP161, CFAP46, CFB, CGN, CH25H, CHAF1A, CHCHD7, CHDH, CHEK1, CHEK2, CHI3L1, CHML, CHN2, CHRDL1, CHRDL2, CHST7, CHSY1, CHSY3, CHTF18, CIDEC, CIITA, CIP2A, CISH, CIT, CKAP2, CKAP2L, CKAP4, CKB, CKS1B, CLCA2, CLCN4, CLDN16, CLEC2L, CLIP1, CLSPN, CLSTN2, CLSTN3, CMKLR2, CMPK2, CNKSR2, CNNM1, CNNM2, CNTN3, CNTNAP4, COBLL1, COL14A1, COL15A1, COL18A1, COL1A1, COL23A1, COL27A1, COL4A3, COL4A4, COL4A5, COL6A1, COL6A2, COL6A3, COL6A5, COL6A6, COL8A1, COL9A2, COPG2, CORO6, COXFA4L2, CPA6, CPEB3, CPM, CPNE2, CPXM1, CRABP2, CRACD, CRB3, CREB3L1, CREG1, CREG2, CRELD2, CRIM1, CRISPLD2, CRYAB, CRYM, CSF1, CSF3R, CST3, CTC1, CTHRC1, CTIF, CTNNAL1, CTNND2, CTSC, CTSK, CTSZ, CTTNBP2, CWH43, CXCL11, CXCL12, CXCL16, CXCL6, CXCL9, CXXC5, CYBB, CYP1A1, CYP27B1, CYP27C1, CYRIA, CYS1, DAAM2, DAB2, DACT3, DBF4B, DBP, DCBLD1, DCHS2, DCLK1, DCLK2, DCN, DDIAS, DDX43, DDX60, DENND11, DENND3, DEPDC1, DEPDC1B, DES, DGAT2, DHRS3, DHRS9, DIAPH3, DIO2, DISP1, DIXDC1, DLEC1, DLGAP5, DMD, DMGDH, DNA2, DNAH5, DNAH7, DNAI7, DNAJC6, DNER, DOCK11, DOCK5, DOK7, DPH5, DRAM1, DRC12, DRC3, DSCC1, DTL, DTX1, DTX3L, DUOX1, DUOXA1, DUSP22, DYRK3, DYSF, E2F2, EAF2, EBF1, EBF3, EBP, ECHDC2, ECI1, ECM2, ECT2, EDIL3, EDN1, EDNRB, EEPD1, EFCAB3, EFCAB6, EFHD1, EFS, EGLN3, EHD3, EHHADH, ELL2, ELMO1, ELMOD1, ELN, ELOVL3, ELOVL4, ELOVL6, ELOVL7, EMB, EMP3, ENDOU, ENO1, ENO3, ENPP1, ENPP2, ENPP4, ENPP5, ENTPD3, EPAS1, EPB41L1, EPB41L5, EPHX1, EPN2, EPOR, EPS8L1, ERAP1, ERAP2, ERCC6L, EREG, ERG, ERN2, ERRFI1, ESCO2, ESPL1, ESR1, ESRP1, ESYT3, ETV1, ETV7, EXO1, EXOC3L4, EXOC6, EXOSC6, EYA2, EZH2, F11R, F12, F5, FABP3, FABP5, FADS1, FADS2, FAIM2, FAM110A, FAM110C, FAM111B, FAM131B, FAM13C, FAM167A, FAM169A, FAM171A2, FAM171B, FAM180A, FAM184A, FAM20A, FAM216B, FAM227A, FAM234B, FAM241B, FAM78A, FANCA, FANCB, FANCI, FASN, FAT3, FAT4, FAXDC2, FBLN7, FBXL13, FBXO39, FBXO48, FBXO5, FCAMR, FDPS, FEN1, FERMT1, FEZ1, FGD4, FGF1, FGF12, FGF18, FGF21, FGF7, FGF9, FGFBP1, FGFR2, FGFR4, FGFRL1, FGGY, FHOD3, FILIP1L, FKBP10, FLRT3, FLYWCH1, FMOD, FN3KRP, FNBP1, FOS, FOXC2, FOXM1, FOXN3, FRAS1, FRAT1, FRMD3, FRMD4B, FRRS1, FRY, FRZB, FST, FTCD, FXYD5, FZD10, FZD3, FZD5, FZD6, GABRA5, GABRB3, GABRP, GALNT12, GALNT17, GALNT18, GALNT3, GAP43, GAPDH, GAREM1, GARIN1A, GARIN5B, GAS2L3, GAS6, GASK1A, GATA5, GATA6, GBP1, GBP5, GBP6, GCSAML, GDA, GDF15, GDF6, GDNF, GDPD1, GEM, GEN1, GFPT2, GFRA1, GGCT, GHR, GINM1, GINS2, GJD3, GLP2R, GLT1D1, GMFG, GPAM, GPBAR1, GPNMB, GPR155, GPR171, GPR176, GPR84, GPR85, GPRC5B, GPRIN3, GPX3, GPX8, GRAMD1B, GRAMD2B, GRB14, GREB1, GREM1, GRIA3, GRIK5, GRIN2C, GRINA, GRP, GTSE1, GUCY1A1, GUCY1A2, GVQW3, GYS1, H2AX, H3C11, H3C12, HACD4, HAS2, HASPIN, HAUS5, HAUS8, HCLS1, HDC, HDX, HELB, HELLS, HELZ2, HERC6, HES1, HES4, HEYL, HFM1, HHIPL2, HID1, HINT3, HIPK2, HJURP, HK2, HLA-DMA, HLA-DMB, HLA-DRA, HLF, HMGA1, HMGB2, HMGN3, HMMR, HOGA1, HOOK1, HOXC11, HOXD10, HOXD11, HPGD, HPSE, HRH1, HROB, HS3ST1, HSD11B1, HSD17B11, HSPA12A, HSPA12B, HSPB2, HUNK, ICA1L, ICAM1, ICAM5, ID2, ID4, IDO1, IFI27, IFI35, IFI44, IFI44L, IFIH1, IFIT3, IFITM5, IGF1R, IGF2R, IGSF10, IGSF9, IGSF9B, IL11, IL12A, IL13RA2, IL15, IL15RA, IL16, IL17RB, IL17RC, IL1R1, IL1R2, IL21R, IL2RA, IL31RA, IL33, IL36G, IL4R, IL6, IL6R, IL6ST, IL7, IMPA2, INCENP, INHBA, INHBB, INPP4B, INPP5K, INSRR, INSYN1, IQGAP2, IQGAP3, IRAK2, IRF1, IRF7, IRF8, IRF9, IRX3, ISG15, ISM2, ITGA1, ITGA2, ITGA3, ITGA4, ITGA6, ITGA9, ITGAE, ITGB6, ITGB8, ITGBL1, ITIH5, JADE3, JAG1, JAK2, JPH1, JPH2, KALRN, KANK2, KAZALD1, KAZN, KBTBD12, KBTBD3, KBTBD8, KCNB1, KCNB2, KCND3, KCNE3, KCNE4, KCNF1, KCNH2, KCNK2, KCNK5, KCNMA1, KCNMB1, KCNS3, KCP, KCTD11, KCTD12, KDM1B, KDM7A, KDM8, KEL, KERA, KIAA1217, KIAA1549, KIAA1671, KIAA1755, KIF11, KIF14, KIF15, KIF17, KIF18B, KIF1A, KIF1C, KIF20A, KIF20B, KIF22, KIF23, KIF26B, KIF2C, KIF4A, KIF5A, KIFC1, KIFC2, KITLG, KLF15, KLHL13, KLHL24, KLHL30, KLHL7, KLHL8, KLRG2, KNG1, KNL1, KNSTRN, KNTC1, KRT23, KRT8, KRT80, LAD1, LAMA2, LAMA3, LAMA5, LBH, LCA5L, LCN2, LCTL, LDHA, LECT2, LFNG, LGALS3BP, LHCGR, LIG1, LIPG, LIX1, LMCD1, LMNB1, LMNB2, LMO4, LMO7, LOXL2, LOXL3, LPAR1, LPAR4, LRATD1, LRP1B, LRP2, LRR1, LRRC1, LRRC14B, LRRC3, LRRC38, LRRC4, LRRC43, LRRC75A, LRRC8B, LRRC9, LRRN1, LRRTM1, LTBP2, LTBP4, LURAP1L, LY6E, LZTS1, MAB21L3, MACIR, MAGI1, MAGI2, MALT1, MAMDC2, MAML3, MAN1A1, MAOB, MAP3K15, MAPK13, MAPRE2, MARCHF8, MARCHF9, MARK1, MASP1, MASTL, MATCAP2, MATK, MATN2, MBOAT7, MCAM, MCC, MCM10, MCM2, MCM3, MCM4, MCM5, MCM6, MCM7, MCTP1, MDGA1, MDGA2, ME3, MED7, MEDAG, MEF2A, MEGF6, MELK, MFAP4, MFSD2A, MFSD6, MGP, MID1, MID1IP1, MIIP, MIS12, MIS18A, MIS18BP1, MITF, MLKL, MLNR, MME, MMP11, MMP12, MMP13, MMP19, MMP24, MMP25, MMS22L, MND1, MOB3A, MOB3B, MOCOS, MORN4, MOV10, MOXD1, MPND, MPP3, MPP7, MPPED1, MRAP2, MSX2, MTBP, MTFR2, MTSS2, MTUS2, MVB12B, MVD, MX1, MXD3, MXRA5, MXRA8, MYBL2, MYCBPAP, MYH10, MYH11, MYO1B, MYOM1, MYOM3, MYOZ3, MYRF, N4BP2L1, NABP1, NAMPT, NAV3, NBEA, NCAM1, NCAPD2, NCAPG, NCAPG2, NCAPH, NDC80, NDRG2, NEBL, NECAB1, NECAB3, NEDD4L, NEFH, NEFL, NEFM, NEIL3, NEK2, NEK5, NELL2, NES, NEXN, NFKBIA, NFKBIZ, NGF, NHS, NIBAN1, NID2, NIM1K, NIPAL3, NIPAL4, NKD2, NLGN1, NLRC5, NMI, NMNAT2, NOD1, NOX4, NOX5, NPAS1, NPAS2, NPAS3, NPC1, NPHP1, NPL, NPNT, NPR1, NPR3, NR1D2, NR4A1, NR4A2, NR4A3, NREP, NRG1, NRG4, NRIP3, NRP2, NSG1, NT5DC2, NT5E, NTF3, NTNG2, NTRK1, NUBPL, NUDT12, NUDT7, NUF2, NUSAP1, NXPH4, NXT1, OAS1, OAS2, OAS3, OASL, OBSCN, OGN, OMD, OPN3, OPTC, ORAI1, ORC1, OSBPL10, OSMR, OTOGL, OTULINL, OXTR, P2RX1, P2RX5, P2RY14, P3H3, P4HA2, P4HA3, P4HTM, PADI2, PAG1, PALM, PAMR1, PAPPA, PAQR7, PARD3B, PARM1, PARP14, PARP15, PARP3, PARP9, PARPBP, PAWR, PBK, PCDH15, PCDH17, PCDH19, PCDH9, PCMTD1, PCNA, PCNX2, PCOLCE, PCSK1, PCSK5, PDCD1LG2, PDE11A, PDE1A, PDE4B, PDE4C, PDE4D, PDE5A, PDE7B, PDGFB, PDGFC, PDGFD, PDGFRL, PDHA1, PDIA3, PDK4, PDLIM3, PDLIM5, PDP2, PELI2, PELI3, PER1, PER3, PERP, PFN2, PGAM1, PGM2L1, PGM5, PGP, PGR, PHACTR1, PHACTR3, PHF19, PHGDH, PI3, PICK1, PID1, PIF1, PIK3IP1, PIM1, PIMREG, PITPNM2, PITRM1, PIWIL2, PKMYT1, PKN1, PKNOX2, PKP1, PKP2, PLA1A, PLA2G3, PLA2G4A, PLA2G5, PLAT, PLAU, PLB1, PLBD1, PLCL1, PLCXD1, PLD1, PLD5, PLEK, PLEK2, PLEKHA6, PLEKHG4B, PLEKHH1, PLEKHO1, PLK1, PLK2, PLK4, PLOD1, PLP1, PLPPR4, PLS3, PLSCR4, PLXNA2, PMEPA1, PNMA2, PODN, POLA2, POLD1, POLE, POLH, POLQ, POLR1F, PON2, POSTN, PPA1, PPARGC1A, PPEF1, PPFIA4, PPIP5K1, PPL, PPM1H, PPP1R12B, PPP1R3C, PPP1R9A, PRC1, PRCD, PRICKLE1, PRIM1, PRKAA2, PRKAG3, PRKCI, PRLR, PROCR, PROKR1, PROKR2, PRR11, PRR16, PRRG4, PRSS23, PRSS35, PRTFDC1, PRUNE2, PSD3, PSMB10, PSMB8, PSMB9, PSMC3, PSMC3IP, PSME1, PSME2, PSTPIP2, PTAFR, PTGDR, PTGDR2, PTGFR, PTGIR, PTGR1, PTGR2, PTGS1, PTGS2, PTK2B, PTPN21, PTPRC, PTPRD, PTPRE, PTPRO, PTPRQ, PTPRZ1, PWWP3B, PYGL, QSOX1, RAB15, RAB20, RAB36, RAB3D, RACGAP1, RAD51C, RAD54L, RALGPS1, RAMP1, RANBP1, RANBP3L, RAP1GAP2, RAPSN, RARRES1, RASGEF1B, RASSF7, RBFOX1, RCAN1, RCAN2, RCN3, RDH13, RECQL4, REEP4, RELL2, RELT, RENBP, RERG, RET, RFC2, RFC3, RFTN2, RGMA, RGN, RGS16, RGS2, RGS20, RGS7, RGS9, RHBDL1, RHNO1, RHPN2, RIGI, RIMKLA, RIMKLB, RITA1, RNF144B, RNF152, RNF182, RNF183, RNF19B, RNF207, RNF213, RNF24, RNFT2, ROBO1, ROBO3, RPP25, RRAGB, RRAGD, RRM1, RRM2, RSAD2, RSPO1, RSPO4, RTEL1, RTP4, RUBCNL, RUNDC3B, RUNX1, RUNX1T1, RUNX2, S100A10, S100A13, S100A4, S100A6, S100P, S1PR1, SACK1G, SALL4, SAMD11, SAMD12, SAMD9, SAMD9L, SAP30, SAPCD2, SASS6, SATB2, SCARA5, SCD, SCEL, SCG3, SCG5, SCIN, SCLT1, SCN1B, SCN2A, SCN5A, SCNN1B, SCTR, SCUBE2, SDK1, SDR42E1, SDSL, SELENBP1, SEMA3A, SEMA3B, SEMA3C, SEMA3D, SEMA3E, SEMA5A, SEMA6D, SEPTIN12, SERAC1, SERPINA3, SERPINB10, SERPINB2, SERPINB6, SERPIND1, SERPING1, SESN3, SETBP1, SFMBT2, SFRP1, SGCD, SGCG, SGK1, SGO1, SGO2, SGPL1, SGPP2, SH3BGR, SH3BP5, SH3D19, SH3GLB2, SH3TC2, SH3YL1, SHC4, SHCBP1, SHROOM3, SHTN1, SIK1, SIRAL2, SIRT5, SKA1, SKA3, SLAIN1, SLC12A7, SLC16A11, SLC16A3, SLC16A4, SLC16A6, SLC17A9, SLC18B1, SLC1A2, SLC1A4, SLC1A7, SLC22A3, SLC24A2, SLC25A23, SLC25A27, SLC25A34, SLC25A4, SLC26A7, SLC27A6, SLC28A1, SLC29A4, SLC2A1, SLC2A11, SLC2A12, SLC2A5, SLC2A6, SLC35A2, SLC35F2, SLC35G1, SLC37A1, SLC39A13, SLC39A14, SLC3A1, SLC40A1, SLC43A2, SLC46A3, SLC4A11, SLC4A4, SLC4A9, SLC51B, SLC6A12, SLC6A13, SLC6A6, SLC7A8, SLC8A1, SLIT2, SLITRK2, SLITRK4, SLMAP, SMC1B, SMC4, SMOC1, SNAI1, SNAI2, SNCB, SNCG, SNED1, SNRPG, SNX30, SOCS1, SOCS3, SOCS5, SOD2, SORL1, SORT1, SOSTDC1, SOX6, SPAG16, SPAG5, SPARCL1, SPATA20, SPATA25, SPC25, SPDL1, SPECC1, SPEF2, SPESP1, SPHKAP, SPINK8, SPINT1, SPINT2, SPNS2, SPNS3, SPOCK3, SPON1, SPRY2, SPSB4, SRGN, SRPX, ST3GAL6, ST6GAL1, ST6GAL2, ST8SIA2, STAC, STARD5, STAT1, STC1, STEAP4, STIL, STING1, STMN2, STN1, STOML1, STRBP, STX3, STXBP6, SULT4A1, SUSD5, SUSD6, SUV39H1, SV2B, SVEP1, SVIL, SYN1, SYN3, SYNC, SYNM, SYT16, SYT5, TAC1, TACC2, TACC3, TACR2, TAF9B, TAP1, TAP2, TAPBP, TARS3, TBC1D30, TBCEL, TCEA3, TCF19, TCF23, TCF7, TCF7L2, TCP11L2, TEDC1, TEKT3, TENM4, TENT5A, TES, TET1, TEX2, TFPI2, TFRC, TG, TGFA, THBD, THBS1, THBS3, THEMIS2, THOP1, THSD7A, TIAM1, TICRR, TIFA, TIMELESS, TIMP1, TIMP3, TINAGL1, TIPIN, TJP2, TK1, TLCD4, TLCD5, TLL1, TLL2, TLR3, TMEM144, TMEM150C, TMEM170B, TMEM178A, TMEM178B, TMEM190, TMEM192, TMEM25, TMEM26, TMEM38B, TMEM54, TMEM63C, TMEM71, TMEM82, TMOD1, TMTC4, TNC, TNFAIP2, TNFAIP6, TNFRSF11B, TNFRSF19, TNFRSF6B, TNFSF10, TNFSF13, TNFSF13B, TNFSF14, TNFSF15, TNIK, TNN, TNNT1, TNS4, TNXB, TOMM34, TONSL, TOP2A, TOPBP1, TP53I11, TP53I3, TPPP3, TPST2, TPX2, TRABD2A, TRAF3IP3, TRAF5, TRAIP, TRAM2, TRERF1, TRIL, TRIM22, TRIM6, TRIM63, TRIM9, TRIP13, TROAP, TRPA1, TRPM6, TSC22D3, TSGA10, TSHZ2, TSPAN11, TSPAN2, TSPAN33, TTK, TTYH2, TUBA1B, TUBB3, TUBB4A, TUBB4B, TVP23A, TXN, TXNIP, UBALD2, UBASH3B, UBE2L6, UBE2T, UBXN11, UCP2, UGDH, UGP2, UGT8, UHRF1, UNC5CL, UNC5D, UPB1, UPK1B, UPK3A, UPP1, UQCC5, USP18, USP43, USP53, USP54, UST, VASH1, VASH2, VDR, VEGFA, VRK1, VSTM4, VWA2, VWA5A, VWCE, WARS1, WDHD1, WDR25, WDR27, WDR62, WDR90, WDSUB1, WFDC1, WNT10B, WNT4, WNT5A, XAF1, XG, XRCC2, XRCC3, YPEL3, ZBP1, ZBTB16, ZBTB5, ZBTB7C, ZC3H12A, ZC3H12D, ZDBF2, ZDHHC23, ZFAND2A, ZFHX2, ZFP3, ZFP69B, ZGRF1, ZKSCAN3, ZKSCAN4, ZMAT1, ZNF184, ZNF185, ZNF311, ZNF362, ZNF365, ZNF367, ZNF385D, ZNF391, ZNF467, ZNF469, ZNF48, ZNF543, ZNF554, ZNF575, ZNF594, ZNF608, ZNF641, ZNF660, ZNF662, ZNF703, ZNF772, ZNF782, ZNF853, ZNF892, ZSCAN23, ZSCAN26, ZSWIM9, ZWILCH, ZWINT, ZYG11A

Column: 41598_2025_20152_MOESM3_ESM.xlsx-Supplementary_table_3-Unnamed_2
Genes (853): A2ML1, ABCA3, ABCA8, ABCA9, ABI3BP, ABLIM3, ABTB2, ACKR3, ACSM3, ACTA1, ACTN3, ACVR2A, ADA, ADAM19, ADAMTS12, ADAMTS15, ADAMTS16, ADAMTS4, ADAMTS8, ADAMTSL3, ADGRL3, ADORA1, ADORA2A, ADRA2A, AFF2, AGR3, AHR, AHRR, AIM2, AKAP5, AKAP6, ALDOC, ALOX15, ALPK1, ALPL, AMPD3, ANGPTL1, ANGPTL2, ANGPTL4, ANK3, ANKFN1, ANKH, ANKRD33B, ANKRD45, ANKRD55, ANLN, ANOS1, ANXA3, APCDD1, APLN, APOA1, APOL6, APOM, ARAP2, ARHGAP19, ARHGAP45, ARHGAP6, ARHGEF28, ARHGEF39, ARRB1, ARRDC4, ARSF, ARSJ, ARVCF, ASCL4, ASF1B, ASPM, ASPN, ATAD2, ATP10A, ATP12A, ATP6V0D2, AURKA, AURKB, AZIN2, B2M, B3GALT5, BAMBI, BANP, BATF2, BCL2, BCL7A, BEX4, BHLHE40, BICDL2, BLK, BLNK, BMAL2, BMF, BNIP3, BRCA1, BRCA2, BRIP1, BST2, BTN1A1, BUB1, BUB1B, C1QTNF12, C1R, C1S, C2, C3, CA12, CA3, CA4, CABLES1, CABP1, CACNA1D, CACNA2D3, CACNB2, CADM1, CALCRL, CAPN9, CARD10, CCDC150, CCDC170, CCDC171, CCDC3, CCL26, CCL8, CCN3, CCNA2, CCNB1, CCNB2, CCNB3, CCNE2, CCNF, CD180, CD274, CD28, CD7, CD74, CD83, CDC20, CDC25B, CDC45, CDC6, CDCA2, CDCA3, CDCA5, CDCA7, CDCA8, CDH11, CDH17, CDH26, CDH3, CDHR3, CDK1, CDO1, CDT1, CELF3, CELSR2, CEMIP, CENPA, CENPF, CENPI, CENPL, CENPN, CENPO, CENPQ, CENPT, CEP55, CERKL, CFB, CGA, CHAF1A, CHDH, CHEK1, CHEK2, CHI3L1, CHRD, CHST7, CHTF18, CIDEC, CIITA, CIP2A, CISH, CKAP2, CKAP2L, CKB, CKS1B, CLDN16, CLSPN, CLSTN2, CMKLR2, CMPK2, CNKSR2, CNNM2, COL15A1, COL27A1, COL4A3, COL4A4, COL6A1, COL6A2, COL6A5, CORO6, COXFA4L2, CPEB3, CRABP2, CRACD, CRISPLD2, CRYAB, CRYM, CSF3R, CST3, CTNND2, CTSK, CTTNBP2, CXCL11, CXCL12, CXCL6, CXCL8, CXCL9, CYP1A1, CYP27C1, CYS1, DAAM2, DCDC1, DCLK1, DCLK2, DCN, DDIAS, DDX60, DENND11, DEPDC1, DEPDC1B, DHRS3, DHRS9, DIAPH3, DIO2, DLG2, DLGAP5, DMD, DNA2, DNAJC6, DOCK5, DPYD, DSCC1, DTL, DTX3L, DYRK3, DYSF, E2F2, EBF1, ECHDC2, ECT2, EDA, EDN1, EDNRB, EFHD1, EFNA4, EFS, EGLN3, EHD3, ELMO1, ELN, ELOVL3, EMB, EMCN, EMP3, ENDOU, ENOX1, ENPP2, ENPP4, ENPP5, EPAS1, EPB41L5, EPCAM, EPS8L1, ERAP1, ERAP2, ERCC6L, EREG, ERN2, ERRFI1, ESCO2, ESPL1, ESR1, ETV7, EXO1, EXOC3L4, FADS2, FAIM2, FAM110A, FAM111B, FAM167A, FAM184A, FAM20A, FAM227A, FAM234B, FAM78B, FANCB, FANCI, FAT3, FAXDC2, FBXL13, FBXO39, FBXO48, FBXO5, FDPS, FEN1, FEZ1, FGF1, FGF12, FGF18, FGF7, FGFR4, FGFRL1, FHOD3, FMOD, FOXM1, FRMD3, FRMD4B, FRRS1, FRY, FTCD, GABRA5, GABRB3, GALNT17, GAPDH, GAREM1, GARIN5B, GAS2L3, GATA6, GBP1, GBP5, GBP6, GDF15, GEM, GEN1, GFPT2, GINS2, GNAL, GPAM, GPBAR1, GPD1L, GPNMB, GPR171, GPR39, GPR84, GPRC5B, GPRIN3, GPX3, GRAMD1B, GRB14, GREB1, GREM1, GRP, GTSE1, GUCY1A1, HAS2, HASPIN, HCLS1, HDC, HDX, HELLS, HERC6, HES1, HES4, HEYL, HFM1, HID1, HJURP, HLA-DMB, HLA-DRA, HMMR, HOGA1, HOXD3, HROB, HSD11B1, HSPA12B, ICAM1, ICAM5, ID2, ID4, IDO1, IFI27, IFI44, IFI44L, IFIH1, IFIT3, IGFBP5, IGSF10, IL11, IL12A, IL13RA2, IL15, IL15RA, IL17RB, IL1A, IL21R, IL2RA, IL31RA, IL33, IL6, IL7, INHBB, INSRR, IQGAP3, IRF1, IRF7, IRF8, ISG15, ITGA3, ITGA4, ITGB6, ITGB8, ITIH5, JADE3, JAG1, JPH2, KAZN, KBTBD8, KCNB2, KCND3, KCNE3, KCNE4, KCNK2, KCNMB1, KCP, KEL, KIF11, KIF14, KIF15, KIF18B, KIF1A, KIF20A, KIF20B, KIF22, KIF23, KIF26B, KIF2C, KIF4A, KIFC1, KITLG, KLF15, KLHL13, KLHL24, KLHL30, KNDC1, KNG1, KNL1, KNTC1, KRT23, KRT8, LAMA1, LAMA3, LAMA5, LBH, LCN2, LGALS3BP, LHCGR, LIPG, LMCD1, LMNB1, LOXL3, LRATD1, LRP1B, LRP2, LRRN1, LTBP2, LY6E, LYPD3, MAGI1, MAGI2, MAL2, MALT1, MAMDC2, MAP7, MARCHF3, MARK1, MASTL, MATCAP2, MATN2, MCM10, MCM2, MCM3, MCM4, MCM5, MCTP1, ME3, MEF2A, MELK, MFAP4, MFSD2A, MFSD6, MGP, MID1IP1, MIS18A, MITF, MME, MMP11, MMP12, MMP19, MMP25, MOB3B, MORN4, MOXD1, MPND, MPP3, MPPED1, MRAP2, MSX2, MTBP, MTFR2, MTSS2, MVD, MX1, MXD3, MYBL2, MYOM1, MYOZ3, NAMPT, NCAM1, NCAPD2, NCAPG, NCAPG2, NCAPH, NDC80, NEBL, NEDD4L, NEFL, NEFM, NEIL3, NEK2, NFKBIZ, NIBAN1, NID2, NIPAL2, NIPAL4, NKD2, NOX5, NPAS2, NPC1, NPNT, NR4A2, NREP, NRG1, NSG1, NT5DC2, NT5E, NTF3, NTRK1, NUF2, NUSAP1, OAS1, OAS2, OAS3, OASL, OGN, ORC1, OSMR, P2RX5, P2RY14, P4HA2, P4HA3, P4HTM, PADI2, PAG1, PAPPA, PARD3B, PARM1, PARP15, PARP9, PARPBP, PBK, PCDH15, PCDH19, PCDH9, PCSK1, PCSK5, PDCD1LG2, PDE11A, PDE1A, PDE4B, PDE4C, PDE4D, PDE7B, PDGFB, PDGFRL, PDK4, PDLIM3, PELI2, PERP, PFN2, PGM2L1, PHACTR1, PI3, PICK1, PIF1, PIM1, PIMREG, PIWIL2, PKMYT1, PKNOX2, PLA2G3, PLA2G4A, PLBD1, PLCE1, PLCXD1, PLEKHG4B, PLEKHH1, PLK1, PLK2, PLK4, PLOD1, PLSCR4, POLA2, POLE, POLQ, PON2, POSTN, POU6F1, PPA1, PPARGC1A, PPP1R12B, PPP1R3C, PPP1R9A, PRC1, PRELP, PRKCZ, PRLR, PROCR, PROKR1, PROKR2, PRR11, PRSS12, PRSS35, PSMB10, PSMB9, PTAFR, PTGDR, PTGDR2, PTGER3, PTGER4, PTGR1, PTGS1, PTGS2, PTPRD, PTPRE, PTPRZ1, PWWP3B, RAB20, RAB36, RACGAP1, RAD54L, RAI2, RAMP1, RASGRP3, RBFOX1, RCAN1, RCAN2, RCOR2, RECQL4, REEP4, RELN, REM1, RENBP, RGMA, RGS20, RGS4, RGS7, RHBDL1, RHNO1, RHPN2, RIGI, RNF152, RNF183, RNF213, RNF24, ROBO1, RP1, RRAGB, RRAGD, RRM2, RSPO1, RTEL1, RTP4, RUBCNL, RUNDC3A, RUNDC3B, RUNX1, S100A10, S1PR1, SACK1G, SAMD11, SAMD12, SAMD9, SAMD9L, SAPCD2, SASS6, SCD, SCG5, SEMA3A, SEMA3D, SEMA3E, SEMA5A, SEPTIN12, SERPINA3, SERPINB10, SERPINB2, SERPINB6, SERPING1, SESN3, SFRP1, SGCD, SGCG, SGO1, SGO2, SH3BGR, SH3YL1, SHCBP1, SHROOM3, SIK1, SIPA1L2, SKA3, SLAIN1, SLC16A3, SLC16A6, SLC1A2, SLC1A3, SLC1A7, SLC22A3, SLC24A2, SLC27A6, SLC29A2, SLC2A1, SLC2A6, SLC39A14, SLC40A1, SLC46A3, SLC4A4, SLC6A12, SLC6A6, SLC7A8, SLC8A1, SLIT2, SMOC1, SNAI1, SNAI2, SNCB, SNED1, SOCS1, SORT1, SOX6, SPAG16, SPAG5, SPC25, SPDL1, SPEF2, SPHKAP, SPNS3, SPRY2, ST3GAL6, ST8SIA2, STARD10, STAT1, STIL, STMN2, SUSD5, SUV39H1, SVEP1, SYBU, SYNM, SYT5, TACC2, TACC3, TARS3, TCF19, TCP11, TENM4, TEX2, TFPI2, TFRC, TGFA, THBD, THBS1, TIAM1, TICRR, TIMELESS, TIMP1, TIMP3, TIPIN, TLCD4, TLR3, TMEM170B, TMEM178B, TMEM26, TMEM54, TMEM71, TMEM86A, TMOD1, TNC, TNFAIP2, TNFAIP6, TNFRSF17, TNFRSF19, TNFSF13B, TNFSF14, TNFSF15, TNN, TNNT1, TNXB, TOP2A, TP53I3, TPX2, TRAF3IP3, TRAIP, TRERF1, TRIM22, TRIM6, TRIM63, TRIP13, TROAP, TRPM6, TSPAN11, TSPAN33, TSPAN7, TTK, TUBB3, TVP23A, TXN, TXNIP, UAP1L1, UBE2L6, UCP2, UGP2, UHRF1, UNC5CL, UPK1B, UPP1, USP18, VASH1, VCAM1, VDR, VEGFA, VWA5A, VWCE, WARS1, WDHD1, WDR62, WNT5A, WNT8A, XAF1, ZBP1, ZC3H12A, ZDBF2, ZGRF1, ZNF367, ZNF554, ZNF853, ZWINT, ZYG11A
